Paper: PMC7419446
Gene lists read by software from the paper's tables and supplementary files (Rummagene). Names were converted to human gene symbols, whatever the organism studied; row order is not kept.

Column: 277_2020_4163_MOESM1_ESM.docx-0-Transporter
Caption: of 48 SNPs, located within the genes of 7 different ABC transporters (ABCA2, ABCA3, ABCB**1**)  (DOCX 34 kb)
Genes (7): ABCA2 ABCA3 ABCB1 ABCB7 ABCB5 TAP1 ABCC1
